Source: Rummagene, which extracts columns of genes from supplementary tables. Genes are given as human symbols even where the study used another organism, and not in the table's order.

Genes (8): IL10, IL4, IL13, IL31, IL9, IL5, IL6, TSLP
Column: life-14-00350.nxml-Table_1-Cytokines

Genes (7): IL31, IL4, IL6, IL9, TSLP, IL13, IL5
Column: life-14-00350.nxml-Table_2-Cytokines

Paper: PMC10971254
